Paper: PMC5107940
Source: Rummagene, which extracts columns of genes from supplementary tables. Genes are given as human symbols even where the study used another organism, and not in the table's order.

Column: srep36888.nxml--associated_gene_name
Caption: unknown (32.2%, 65 out of 202 DEP). Some DEP participate in multiple biological functions. **Table 1**  Intestinal key physiological functions and relevant differentially expressed proteins in the jejunal mucosa of pigs upon dietary protein limitationWAP-3TRYSGLT1HRGDPEP1RNF40GK5LONP2SLA-DQBIFI30IGHGCFPPIGRCOMMD7SLAC1QAHIST4H4TRIM26fhl1CRHOCMKI67MEA1FGD4FA2HU2AF1L4LOC595122RPS5CHCHD2YWHAQSF3B4H1FXROCK2
Genes (26): H4C16 IFI30 DPEP1 SLC5A1 MKI67 PIGR MEA1 GK5 C1QA HRG U2AF1L4 COMMD7 FA2H FGD4 RHOC LONP2 YWHAQ RNF40 CFP SLA RPS5 H1-10 ROCK2 SF3B4 CHCHD2 TRIM26
